Paper: PMC10024113
Source: Rummagene, which extracts columns of genes from supplementary tables. Genes are given as human symbols even where the study used another organism, and not in the table's order.

Column: mmc1.docx-1-Gene
Caption: Multimedia component 1
Genes (7): FCGR3A, C3AR1, CCL3, CCL4, TLR2, CXCL8, FCGR1A
